Source: Rummagene, which extracts columns of genes from supplementary tables. Genes are given as human symbols even where the study used another organism, and not in the table's order.

Genes (5): SDHA, SDHAF2, SDHB, SDHC, SDHD
Column: RA-011-D1RA04092H.nxml--Sample
Caption: from 20–80 nm.92 The calculation of antibacterial activity with eqn (6) is shown in **Table 5**  Zone of inhibition and antibacterial activity of PVA/GLE hydrogels after 24 hours incubation against S. aureus and P. aeruginosaS. aureusPGL0PGL1PGL2PGL3PGL4PGL5Control

Paper: PMC9040922
